Paper: PMC7341846
Source: Rummagene, which extracts columns of genes from supplementary tables. Genes are given as human symbols even where the study used another organism, and not in the table's order.

Column: 41416_2020_874_MOESM1_ESM.docx-2-Clear_cell_RCC
Caption: from 42 previously untreated patients who had undergone nephrectomy for sporadic ccRCC from December 200**1**  Supplementary Data
Genes (9): AFMID, QPRT, IDO1, KMO, KYAT1, NAMPT, KYNU, HAAO, KYAT3

Column: 41416_2020_874_MOESM1_ESM.docx-3-Unnamed_0
Caption: from 42 previously untreated patients who had undergone nephrectomy for sporadic ccRCC from December 200**1**  Supplementary Data
Genes (5): NAMPT, KMO, KYNU, IDO1, QPRT
